Paper: PMC9797510
Gene lists read by software from the paper's tables and supplementary files (Rummagene). Names were converted to human gene symbols, whatever the organism studied; row order is not kept.

Column: fphar-13-1074397.nxml--sNode1
Caption: AD; the node pairs with a confidence value higher than 0.98 are listed in **Table 1**  Nodes from AD targets’ PPI network (Score>0.98)STAT3PTPN11JAK2GRB2SRCHRASMAPK1
Genes (9): EGFR, GRB2, HRAS, JAK2, LCK, MAPK1, PTPN11, RHOA, SRC

Column: fphar-13-1074397.nxml--Node2
Caption: AD; the node pairs with a confidence value higher than 0.98 are listed in **Table 1**  Nodes from AD targets’ PPI network (Score>0.98)STAT3PTPN11JAK2GRB2SRCHRASMAPK1
Genes (7): GRB2, HRAS, JAK2, MAPK1, PTPN11, SRC, STAT3
